Paper: PMC2964118
Gene lists read by software from the paper's tables and supplementary files (Rummagene). Names were converted to human gene symbols, whatever the organism studied; row order is not kept.

Column: msb201062-s9.txt--ENSG
Caption: Dataset 5Gene expression
Genes (708): AACS, AADAT, AASS, ABAT, ABCA1, ABCD1, ACAA1, ACAA2, ACACB, ACAD8, ACAD9, ACADL, ACADM, ACADVL, ACAT1, ACAT2, ACLY, ACMSD, ACO1, ACO2, ACOT1, ACOT12, ACOT2, ACOT4, ACOT7, ACOT8, ACOX1, ACOX3, ACP1, ACP2, ACP3, ACP4, ACP5, ACP6, ACSL1, ACSL3, ACSL4, ACSL5, ACSL6, ACSS1, ACSS2, ACSS3, ADA, ADCY1, ADCY10, ADCY2, ADCY3, ADCY4, ADCY5, ADCY6, ADCY7, ADCY8, ADCY9, ADH1A, ADH1B, ADH4, ADH5, ADH6, ADH7, ADK, ADO, ADSS1, ADSS2, AFMID, AGMAT, AGPAT3, AGPAT4, AGXT, AGXT2, AHCY, AHCYL1, AHCYL2, AICDA, AK1, AK2, AK4, AK5, AK7, AKR1A1, AKR1B1, AKR1C4, AKR1D1, ALAS1, ALAS2, ALDH18A1, ALDH1A3, ALDH1B1, ALDH1L1, ALDH2, ALDH3A1, ALDH3A2, ALDH3B1, ALDH3B2, ALDH4A1, ALDH5A1, ALDH6A1, ALDH7A1, ALDH9A1, ALDOA, ALDOB, ALDOC, ALPG, ALPI, ALPL, ALPP, AMD1, AMDHD1, AMPD1, AMPD2, AMPD3, AMT, ANPEP, AOC1, AOX1, APRT, ARG1, ARG2, ASL, ASNS, ASPG, ASS1, ATIC, ATP1B1, AUH, AZIN2, BAAT, BCAT1, BCAT2, BCKDHB, BDH1, BDH2, BPGM, BPNT1, CA1, CA12, CA13, CA14, CA2, CA3, CA4, CA5A, CA5B, CA6, CA7, CA8, CA9, CAD, CANT1, CAT, CBS, CDA, CDO1, CHKA, CHKB, CMAS, CMPK1, CMPK2, CNDP1, COASY, COX4I1, COX4I2, COX5A, COX5B, COX6A1, COX6A2, COX6B1, COX6B2, COX6C, COX7A1, COX7A2, COX7A2L, COX7B, COX7B2, COX7C, COX8A, COX8C, COXFA4, COXFA4L2, CP, CPS1, CPT1A, CPT1B, CPT1C, CPT2, CRAT, CROT, CS, CSAD, CTH, CTPS1, CTPS2, CYB5R1, CYB5R3, CYC1, CYP27A1, CYP51A1, CYP7A1, CYP8B1, DBT, DCK, DCTD, DCXR, DDC, DERA, DGAT2L6, DGUOK, DHCR24, DHCR7, DHFR, DLAT, DLD, DLST, DPYD, DPYS, DTYMK, DUT, EBP, ECHS1, EEF1A1, EEF1A2, EEF2, EFL1, EHHADH, ELOVL2, ELOVL5, ELOVL6, ENO1, ENO2, ENO3, ENPP1, ENPP3, ENTPD1, ENTPD2, ENTPD3, ENTPD4, ENTPD5, ENTPD6, ENTPD8, EPX, ESCO1, ESCO2, ESD, ETNK1, ETNK2, FAH, FASN, FBP1, FBP2, FCSK, FDFT1, FDPS, FH, FLAD1, FTCD, FTH1, FTMT, G6PC1, G6PC2, G6PD, GAA, GAD1, GAD2, GALE, GALK1, GALK2, GALT, GAMT, GANC, GAPDH, GAPDHS, GART, GATM, GCDH, GCH1, GCLC, GDA, GFM1, GFM2, GFPT1, GFPT2, GFUS, GGCT, GGPS1, GGT1, GGT5, GGT6, GGT7, GK, GK2, GLA, GLB1, GLDC, GLS, GLS2, GLUD1, GLUD2, GLUL, GLYCTK, GMDS, GMPPA, GMPPB, GMPR, GMPR2, GMPS, GNE, GNMT, GNPDA1, GNPDA2, GNPNAT1, GOT1, GOT2, GPD1, GPD1L, GPD2, GPI, GPT, GPT2, GPX1, GPX2, GPX3, GPX4, GPX5, GPX6, GPX7, GRHPR, GSR, GSS, GSTZ1, GUCY1A1, GUCY1A2, GUCY1B1, GUCY2C, GUCY2D, GUCY2F, GUK1, H6PD, HAAO, HACD1, HACD2, HADH, HADHA, HADHB, HAL, HDC, HEXA, HEXB, HGD, HIBADH, HIBCH, HMGCL, HMGCR, HMGCS1, HMGCS2, HPD, HPRT1, HSD17B10, HSD17B4, HSD17B7, HSD3B7, HYAL3, IDH1, IDH2, IDI1, IDI2, IDO1, IMPA1, IMPA2, IMPDH1, IMPDH2, ITPA, IVD, KDSR, KHK, KMO, KYNU, LAP3, LCLAT1, LCT, LDHA, LDHAL6A, LDHAL6B, LDHB, LDHC, LHPP, LPCAT3, LPCAT4, LPGAT1, LPO, LSS, MAT1A, MAT2A, MAT2B, MBOAT1, MBOAT2, MBOAT7, MCAT, MCCC1, MCCC2, MCEE, MDH1, MDH2, ME1, ME2, ME3, MECR, MLYCD, MMUT, MPI, MPO, MPST, MSMO1, MTAP, MTHFD1, MTHFD1L, MTHFD2, MTHFD2L, MTHFR, MTHFS, MTMR1, MTMR2, MTMR6, MTMR7, MTR, MVD, MVK, NADK, NADSYN1, NAGK, NAMPT, NANP, NANS, NDUFA1, NDUFA10, NDUFA11, NDUFA12, NDUFA13, NDUFA2, NDUFA3, NDUFA5, NDUFA6, NDUFA8, NDUFA9, NDUFAB1, NDUFB1, NDUFB10, NDUFB11, NDUFB2, NDUFB3, NDUFB4, NDUFB5, NDUFB6, NDUFB7, NDUFB8, NDUFB9, NDUFC1, NDUFC2, NDUFS1, NDUFS2, NDUFS3, NDUFS4, NDUFS5, NDUFS6, NDUFS7, NDUFS8, NDUFV1, NDUFV2, NDUFV3, NIT2, NME1-NME2, NME3, NME4, NME5, NME6, NME7, NMNAT1, NMNAT2, NMNAT3, NNT, NOS1, NOS2, NOS3, NPR1, NPR2, NSDHL, NT5C, NT5C1A, NT5C1B, NT5C2, NT5C3A, NT5E, NT5M, NUDT12, NUDT14, OAT, ODC1, OGDH, OGDHL, OLAH, OTC, OXSM, PAICS, PANK1, PANK2, PANK3, PANK4, PAPSS1, PAPSS2, PC, PCCA, PCCB, PCK1, PCK2, PCYT1A, PCYT1B, PCYT2, PDE10A, PDE11A, PDE1A, PDE1B, PDE1C, PDE2A, PDE3A, PDE3B, PDE4A, PDE4B, PDE4C, PDE4D, PDE5A, PDE6A, PDE6B, PDE6C, PDE6D, PDE6G, PDE6H, PDE7A, PDE7B, PDE8A, PDE8B, PDE9A, PDHA1, PDHA2, PDHB, PDXK, PECR, PFAS, PFKFB1, PFKFB2, PFKFB3, PFKFB4, PFKL, PFKM, PFKP, PGAM1, PGAM2, PGAM4, PGD, PGK1, PGK2, PGLS, PGM1, PGM2, PHGDH, PHOSPHO1, PHOSPHO2, PHPT1, PKLR, PKM, PLPP1, PLPP2, PLPP3, PMM1, PMM2, PMVK, PNP, PNPLA3, PNPO, PPA1, PPA2, PPAT, PPCDC, PPCS, PPT1, PPT2, PRDX6, PRPS1, PRPS1L1, PRPS2, PSAT1, PSPH, PTS, PYCR1, PYCR2, PYCR3, QDPR, QPRT, RBKS, RENBP, RFK, RPE, RPIA, RRM1, RRM2, RRM2B, SC5D, SCD, SCD5, SCP2, SDHA, SDHB, SDHC, SDHD, SDS, SGPL1, SGPP1, SGPP2, SH3BP1, SHMT1, SHMT2, SI, SLC11A2, SLC13A3, SLC16A1, SLC25A1, SLC25A11, SLC25A19, SLC25A20, SLC25A6, SLC27A2, SLC27A5, SLC30A1, SLC33A1, SLC37A1, SLC4A5, SLC5A11, SLC6A9, SLC7A5, SLC7A6, SLC7A9, SMS, SOD1, SOD3, SPHK1, SPHK2, SPR, SPTLC1, SPTLC2, SQLE, SRM, SUCLA2, SUCLG1, SUCLG2, SUOX, TAFAZZIN, TALDO1, TAT, TDO2, TECR, TK1, TK2, TKT, TKTL1, TKTL2, TM7SF2, TMEM91, TNNI3K, TNRC6B, TPH1, TPH2, TPI1, TREH, TRNT1, TUFM, TXNRD1, TXNRD2, TYMP, TYMS, UCK1, UCK2, UCKL1, UGDH, UGP2, UGT1A6, UGT2A1, UGT2A3, UGT2B11, UGT2B15, UGT2B17, UGT2B28, UGT2B4, UGT2B7, UMPS, UPB1, UPP1, UPP2, UQCR10, UQCR11, UQCRB, UQCRC1, UQCRC2, UQCRFS1, UQCRH, UQCRQ, UROC1, UROD, UXS1, VNN1, VNN2, XDH

Column: msb201062-s9.txt--EntrezGene_Symbol
Caption: Dataset 5Gene expression
Genes (727): AACS, AADAT, AASS, ABAT, ABCA1, ABCD1, ABTB2, ACAA1, ACAA2, ACACA, ACACB, ACAD8, ACAD9, ACADL, ACADM, ACADVL, ACAT1, ACAT2, ACLY, ACMSD, ACO1, ACO2, ACOT12, ACOT2, ACOT4, ACOT7, ACOT8, ACOX1, ACOX3, ACP1, ACP2, ACP3, ACP5, ACP6, ACSL1, ACSL3, ACSL4, ACSL5, ACSL6, ACSS1, ACSS2, ACSS3, ADA, ADCY1, ADCY10, ADCY2, ADCY3, ADCY4, ADCY5, ADCY6, ADCY7, ADCY8, ADCY9, ADH1A, ADH1B, ADH5, ADH6, ADH7, ADK, ADO, ADSS1, ADSS2, AFMID, AGMAT, AGPAT3, AGPAT4, AGXT, AGXT2, AHCY, AHCYL1, AHCYL2, AICDA, AK1, AK2, AK5, AK7, AKR1A1, AKR1B1, AKR1C4, AKR1D1, ALAS1, ALAS2, ALDH18A1, ALDH1A3, ALDH1B1, ALDH1L1, ALDH2, ALDH3A1, ALDH3A2, ALDH3B1, ALDH3B2, ALDH4A1, ALDH5A1, ALDH6A1, ALDH7A1, ALDH9A1, ALDOA, ALDOB, ALDOC, ALPG, ALPI, ALPL, ALPP, AMD1, AMDHD1, AMIGO3, AMPD1, AMPD2, AMPD3, AMT, ANPEP, AOX1, APRT, ARG1, ARG2, ARID4B, ASL, ASNS, ASS1, ATG9B, ATIC, ATP1B1, AUH, BAAT, BABAM2, BCAT1, BCAT2, BCKDHB, BDH1, BDH2, BPGM, BPNT1, CA1, CA12, CA13, CA14, CA2, CA3, CA4, CA5A, CA5B, CA6, CA7, CA8, CA9, CAD, CANT1, CAPN3, CAT, CBS, CDA, CDO1, CFAP410, CHKA, CHKB, CMAS, CMPK1, CMPK2, CNDP1, COASY, COX4I1, COX5A, COX5B, COX6A1, COX6A2, COX6B1, COX6C, COX7A1, COX7A2, COX7A2L, COX7B, COX7B2, COX7C, COX8A, COX8C, COXFA4, COXFA4L2, CP, CPS1, CPT1A, CPT1B, CPT1C, CPT2, CRAT, CRCP, CRISP3, CROT, CS, CSAD, CTH, CTPS1, CTPS2, CYB5R1, CYB5R3, CYC1, CYP27A1, CYP51A1, CYP7A1, CYP8B1, DBP, DBT, DCK, DCTD, DCXR, DDC, DERA, DGUOK, DHCR24, DHCR7, DHFR, DLAT, DLD, DLST, DPYD, DPYS, DTYMK, DUT, EARS2, EBP, ECHS1, EEF1A1, EEF1A2, EEF2, EGFL8, EGFR, EHHADH, ELOVL2, ELOVL5, ELOVL6, ENO1, ENO2, ENO3, ENPP1, ENPP3, ENTPD1, ENTPD2, ENTPD3, ENTPD4, ENTPD5, ENTPD6, ENTPD8, EPX, ESCO1, ESCO2, ESD, ESPN, ETNK1, ETNK2, FAH, FAM227B, FASN, FBP1, FBP2, FCSK, FDFT1, FDPS, FH, FLAD1, FPGT, FTCD, FTH1, FTMT, G6PC1, G6PC2, G6PD, GAA, GAD1, GAD2, GALE, GALK1, GALK2, GALT, GAMT, GAPDH, GAPDHS, GART, GATM, GCDH, GCH1, GCLC, GDA, GFM1, GFPT1, GFPT2, GFUS, GGCT, GGPS1, GGT1, GGT5, GGT7, GGTLC3, GK, GK2, GK3, GLA, GLB1, GLDC, GLS, GLS2, GLUD1, GLUD2, GLUL, GLYCTK, GMDS, GMPPA, GMPPB, GMPR, GMPR2, GMPS, GNE, GNMT, GNPDA1, GNPDA2, GNPNAT1, GOT1, GOT2, GPD1, GPD1L, GPD2, GPI, GPT, GPT2, GPX1, GPX2, GPX3, GPX4, GPX5, GPX7, GRHPR, GSR, GSS, GSTZ1, GUCY1A1, GUCY1A2, GUCY1B1, GUCY2C, GUCY2D, GUCY2F, GUK1, H6PD, HAAO, HACD1, HACD2, HADH, HADHA, HADHB, HAL, HDC, HEXA, HEXB, HGD, HIBADH, HIBCH, HMGCL, HMGCR, HMGCS1, HMGCS2, HPD, HPRT1, HPS3, HSD17B10, HSD17B4, HSD17B7, HSD3B7, HYAL3, IDH1, IDH2, IDI1, IDO1, IK, IMPA1, IMPA2, IMPDH1, IMPDH2, ITPA, IVD, KANK1, KDSR, KHK, KIAA0319, KLHL23, KMO, KYNU, LAP3, LCT, LDHA, LDHAL6B, LDHB, LDHC, LEFTY1, LENEP, LHPP, LOC102724197, LPCAT3, LPCAT4, LPGAT1, LPO, LSS, MAGEA2B, MARK1, MAT1A, MAT2A, MAT2B, MBOAT2, MBOAT7, MCAT, MCCC1, MCCC2, MCEE, MDH1, MDH2, ME1, ME2, ME3, MECR, MGAM, MLYCD, MMUT, MPI, MPO, MPST, MSMO1, MTAP, MTHFD1, MTHFD1L, MTHFD2, MTHFD2L, MTHFR, MTHFS, MTMR1, MTMR2, MTMR6, MTR, MTREX, MVD, MVK, MYO5B, NADK, NADSYN1, NAE1, NAGK, NAMPT, NANP, NANS, NDUFA1, NDUFA10, NDUFA11, NDUFA12, NDUFA13, NDUFA2, NDUFA3, NDUFA5, NDUFA6, NDUFA7, NDUFA8, NDUFA9, NDUFAB1, NDUFB1, NDUFB10, NDUFB11, NDUFB2, NDUFB3, NDUFB4, NDUFB5, NDUFB6, NDUFB7, NDUFB8, NDUFB9, NDUFC1, NDUFC2, NDUFS1, NDUFS2, NDUFS3, NDUFS4, NDUFS5, NDUFS6, NDUFS7, NDUFS8, NDUFV1, NDUFV2, NDUFV3, NIT2, NME1, NME2, NME3, NME4, NME5, NME6, NME7, NMNAT1, NMNAT2, NMNAT3, NNT, NOL12, NOS1, NOS2, NOS3, NPR1, NPR2, NSDHL, NT5C, NT5C1B, NT5C2, NT5C3A, NT5E, NT5M, NUDT12, OAT, ODC1, OGDH, OGDHL, OLAH, OTC, OXSM, PAICS, PANK1, PANK2, PANK3, PANK4, PAPSS1, PAPSS2, PC, PCCA, PCCB, PCK1, PCK2, PCYT1A, PCYT1B, PCYT2, PDE10A, PDE11A, PDE1A, PDE1B, PDE1C, PDE2A, PDE3A, PDE3B, PDE4A, PDE4B, PDE4C, PDE4D, PDE5A, PDE6A, PDE6B, PDE6C, PDE6D, PDE6G, PDE6H, PDE7B, PDE8A, PDE8B, PDE9A, PDHA1, PDHA2, PDHB, PDXK, PECR, PFAS, PFKFB1, PFKFB2, PFKFB3, PFKFB4, PFKL, PFKM, PFKP, PGAM1, PGAM2, PGD, PGK1, PGLS, PGM1, PGM2, PHGDH, PHOSPHO1, PHPT1, PKLR, PKM, PLPP1, PLPP2, PLPP3, PMM1, PMM2, PMVK, PNPLA3, PNPO, POLR3H, PORCN, PPA1, PPA2, PPAT, PPCDC, PPCS, PPT1, PPT2, PRDX6, PRPS1, PRPS1L1, PRPS2, PSAT1, PSPH, PTS, PYCR1, PYCR2, PYCR3, QDPR, QPRT, RBAK, RBKS, RDH14, RENBP, RFK, RNF123, RPE, RPIA, RPL36A, RRM1, RRM2, RRM2B, RWDD2A, SC5D, SCD, SCD5, SCP2, SDHA, SDHB, SDHC, SDHD, SDS, SGPL1, SGPP1, SGPP2, SH3BP1, SHMT1, SHMT2, SI, SLC11A2, SLC13A3, SLC16A1, SLC25A1, SLC25A11, SLC25A19, SLC25A20, SLC25A6, SLC27A2, SLC27A5, SLC30A1, SLC33A1, SLC37A1, SLC4A5, SLC5A11, SLC6A9, SLC7A5, SLC7A6, SLC7A9, SMS, SOD1, SOD2, SOD3, SPHK1, SPHK2, SPR, SPTLC1, SPTLC2, SQLE, SRM, SUCLA2, SUCLG1, SUCLG2, SUOX, TALDO1, TAT, TDO2, TECR, TK1, TK2, TKT, TKTL1, TKTL2, TM7SF2, TMEM91, TNNI3K, TNRC6B, TPI1, TREH, TRNT1, TUFM, TXNRD1, TXNRD2, TYMP, TYMS, UCK1, UCK2, UCKL1, UGDH, UGP2, UGT1A1, UGT1A3, UGT1A4, UGT1A6, UGT1A9, UGT2A1, UGT2A3, UGT2B10, UGT2B11, UGT2B15, UGT2B17, UGT2B28, UGT2B4, UGT2B7, UMPS, UPB1, UPP1, UPP2, UQCR10, UQCR11, UQCRB, UQCRC1, UQCRC2, UQCRFS1, UQCRH, UQCRQ, UROC1, UROD, UXS1, VNN1, VNN2, XDH

Column: msb201062-s2.xls-Table_6-Unnamed_0; msb201062-s1.pdf-401-Ensembl_Gene_ID
Caption: Supplementary TablesSupplementary tables 1-6 in Excel format Pools
Genes (5): G6PD, MVD, PCYT1B, PPCDC, SULT1E1
